Paper: PMC8811537 (part 2 of 2)
Gene lists read by software from the paper's tables and supplementary files (Rummagene). Names were converted to human gene symbols, whatever the organism studied; row order is not kept.

Column: mmc5.xlsx-Suppl_Table_11-Unnamed_2
Caption: Multimedia component 5
Genes (461): ABCB4 ABI2 ABLIM1 ACMSD ADAM23 ADAMTS1 ADM AFDN AGXT2 AIM2 AK5 AKR1C3 ALG9 ALOX15 ALPK1 ALPL ALS2CL AMD1 ANKRD55 APOBEC3H ARAP3 ARCN1 ARHGAP20 ARHGAP31 ARK2C ARMH1 ATF6 ATP5MG ATP6V1G1 B4GALT4 B4GALT6 BACH2 BAG3 BANK1 BCL11A BCL2L15 BCL3 BCL9L BDH2 BIRC3 BLK BLNK BRIX1 BTLA C11orf52 C12orf75 C2CD2L C4orf54 CACNB1 CAMKK2 CAPN12 CAPSL CARF CASC3 CASP4 CASP5 CASQ2 CBL CCDC50 CCN3 CCNJL CCNT2 CCR6 CCR7 CD22 CD28 CD300LF CD38 CD4 CD40 CD58 CD72 CD74 CD79A CD79B CD80 CD83 CDC14A CDCA7L CDK12 CDR2 CENATAC CENPE CEP41 CEP43 CFAP68 CFAP91 CFH CHSY1 CISD2 CKAP4 CLEC10A CNTNAP1 COBLL1 COCH COL9A2 COX17 CR2 CRACDL CREB5 CRYAB CSF3 CSRNP1 CST7 CTLA4 CTSE CXCR5 CXXC5 CYB561 CYB5A CYP1B1 CYP20A1 CYP27A1 DACT1 DACT2 DAPP1 DDIT4L DDX6 DHRS13 DIP2B DIPK1B DIXDC1 DNAH17 DNAJB14 DNAJC21 DNPH1 DPAGT1 DPYSL4 DTHD1 EAF2 EBF1 EDAR EEIG1 EIF1 ELOVL4 EMCN EML3 EOMES EPHA1 EPHA4 EPHX2 ERBB2 FAM117B FAM171A1 FAM177B FAM184A FBXL20 FBXO47 FBXW7 FCER2 FCRL1 FCRL5 FCRLA FDX1 FDXACB1 FEZ1 FHIT FLOT2 FOXP1 FOXP3 FOXR1 GAB3 GAST GFI1B GGA2 GHRL GLS GNG7 GNLY GPR31 GPR39 GPRASP1 GRB7 GSDMA GSDMB GSK3B GSN GZMA GZMB GZMK H2AX H2AZ1 HCAR3 HCK HIBCH HINFP HOPX HOXB2 HSPB2 HVCN1 HYOU1 ICA1L ICOS IFT46 IGFBP3 IGFBP4 IGSF11 IKZF3 IL12RB2 IL18RAP IL1B IL23A IL2RB IL2RG IL4R IL6ST IL7R INO80D IPCEF1 IRF8 ITK ITM2C ITPKB ITPR1 JCHAIN JUP KCNJ2 KCNN4 KIF25 KIF5C KLHDC8B KLHL14 KLHL3 KLRB1 KLRC1 KMO KMT2A KRT12 KRT222 KRT23 KRT24 KRT25 KRT26 KRT27 KRT28 KRT31 KRT33B KRT34 KRT37 KRT38 KRTAP4-11 KRTAP4-12 KRTAP4-16 KRTAP4-4 KRTAP4-5 KRTAP4-6 KRTAP4-7 KRTAP4-8 KRTAP4-9 LACTB LAMC1 LAMP5 LARGE1 LAYN LDLRAP1 LEF1 LIMK2 LMBRD2 LMO7 LONRF1 LRRC3C LRRN3 MAB21L3 MALT1 MANBA ME1 MED1 MED24 MEF2C MEOX1 MIEN1 MLC1 MOB3B MOXD1 MPC1 MPP7 MPZL2 MPZL3 MS4A1 MSL1 MYB NBEAL1 NCALD NCAM1 NDN NELL2 NEMP2 NET1 NFKB1 NFKBIZ NIBAN1 NKAPD1 NKG7 NOG NOP58 NR1D1 NR1I2 NRP2 ODAD4 OPTN ORM2 ORMDL3 OSBPL10 OXNAD1 P2RY14 PACSIN1 PAK1 PARP1 PAX5 PCED1B PDE10A PEG10 PFKFB3 PGAP3 PGS1 PHLDB1 PI3 PIH1D2 PIM3 PLAUR PLLP PMEPA1 PNMT PNOC POGLUT1 POPDC2 POU2AF1 POU2AF2 POU2AF3 PPA2 PPP1R1B PPP2R1B PRDM1 PRF1 PRICKLE1 PRKCA PRLR PRR18 PSMD3 PTPN22 PTPRK RAMACL RAPGEFL1 RAPH1 RBL2 RDX REPS2 RGMB RGS9 RNASET2 RNF145 RPL22 RPS6KA2 RRP12 S100B SATB1 SBNO2 SDHD SEL1L3 SFT2D1 SGK1 SHANK1 SIK2 SKP2 SLAMF1 SLC16A10 SLC16A5 SLC1A3 SLC22A15 SLC39A8 SLC66A2 SLC9B1 SLC9B2 SMAD5 SMARCE1 SMOC2 SORCS3 SOX8 SPEF2 SPINK2 SPRY1 SQSTM1 SSPN ST3GAL4 ST3GAL6 ST8SIA1 STAC2 STAP1 STARD3 STAT1 STAT4 STRBP TAMALIN TBC1D4 TCAP TCEA3 TCF4 TCL1A TCL1B TECPR2 TEX12 TEX48 TEX53 TEX55 TGFBR3 TIMM8B TIMMDC1 TLR5 TLR6 TMCC1 TMEM163 TMEM185B TMEM200A TMEM204 TMEM25 TMEM268 TMEM39A TNFRSF13B TNFRSF25 TNFRSF4 TNFSF13B TNFSF15 TNFSF8 TPD52 TPR TPRG1L TPST1 TRABD2A TRAPPC4 TREH TRIM25 TSHZ2 TSPAN13 TTC39C TTF2 TUNAR UBE2D3 UBE4A UNG UPK1B UPK2 USP2 VAMP5 VANGL1 VPREB3 VPS11 WDR12 WHRN WNT10A XCL2 XRN2 ZC3H12C ZCCHC14 ZCCHC7 ZDHHC19 ZG16B ZNF296 ZNF438 ZNF827 ZPBP2 ZRANB3

Column: mmc5.xlsx-Suppl_Table_11-Unnamed_3
Caption: Multimedia component 5
Genes (465): ABCB4 ABI2 ABLIM1 ACMSD ADAM23 ADAMTS1 ADM AFDN AGXT2 AIM2 AK5 AKR1C3 ALG9 ALOX15 ALPK1 ALPL ALS2CL AMD1 ANKRD55 APOBEC3H ARAP3 ARCN1 ARHGAP20 ARHGAP31 ARK2C ARMH1 ATF6 ATP5MG ATP6V1G1 B4GALT4 B4GALT6 BACH2 BAG3 BANK1 BCL11A BCL2L15 BCL3 BCL9L BDH2 BIRC3 BLK BLNK BRIX1 BTLA C11orf52 C12orf75 C2CD2L CACNB1 CAMKK2 CAPN12 CAPSL CARF CASC3 CASP4 CASP5 CASQ2 CBL CCDC50 CCNJL CCNT2 CCR6 CCR7 CD22 CD28 CD300LF CD38 CD4 CD40 CD58 CD72 CD74 CD79A CD79B CD80 CD83 CDC14A CDCA7L CDK12 CDR2 CENATAC CENPE CEP41 CEP43 CFAP68 CFAP91 CFH CHSY1 CISD2 CKAP4 CLEC10A CNTNAP1 COBLL1 COCH COL9A2 COX17 CR2 CRACDL CREB5 CRYAB CSF3 CSRNP1 CST7 CTLA4 CTSE CXCR5 CXXC5 CYB561 CYB5A CYP1B1 CYP20A1 CYP27A1 DACT1 DACT2 DAPP1 DDIT4L DDX6 DGKK DHRS13 DIP2B DIPK1B DIXDC1 DNAH17 DNAJB14 DNAJC21 DNPH1 DPAGT1 DPYSL4 DTHD1 EAF2 EBF1 EDAR EEIG1 EIF1 ELOVL4 EMCN EML3 EOMES EPHA1 EPHA4 EPHX2 EPOP ERBB2 FAM117B FAM171A1 FAM177B FAM184A FBXL20 FBXO47 FBXW7 FCER2 FCGBP FCRL1 FCRL5 FCRLA FDX1 FDXACB1 FEZ1 FHIT FLOT2 FOXP1 FOXP3 FOXR1 GAB3 GAST GFI1B GGA2 GHRL GLS GNG7 GNLY GPR31 GPR39 GPRASP1 GRB7 GSDMA GSDMB GSK3B GSN GZMA GZMB GZMK H2AX H2AZ1 HCAR3 HCK HIBCH HINFP HOPX HOXB2 HSPB2 HVCN1 HYOU1 ICA1L ICOS IFT46 IGFBP3 IGFBP4 IGSF11 IKZF3 IL12RB2 IL18RAP IL1B IL23A IL2RB IL2RG IL4R IL6ST IL7R INO80D IPCEF1 IRF8 ITK ITM2C ITPKB ITPR1 JCHAIN JUP KCNJ2 KCNN4 KIF25 KIF5C KLHDC8B KLHL14 KLHL3 KLRB1 KLRC1 KMO KMT2A KRT12 KRT222 KRT23 KRT24 KRT25 KRT26 KRT27 KRT28 KRT31 KRT33B KRT34 KRT37 KRT38 KRTAP4-11 KRTAP4-12 KRTAP4-16 KRTAP4-4 KRTAP4-5 KRTAP4-6 KRTAP4-7 KRTAP4-8 KRTAP4-9 LACTB LAMC1 LAMP5 LARGE1 LAYN LDLRAP1 LEF1 LIMK2 LMBRD2 LMO7 LONRF1 LRRC3C LRRN3 MAB21L3 MALT1 MANBA ME1 MED1 MED24 MEF2C MEOX1 MIEN1 MLC1 MMP28 MOB3B MOXD1 MPC1 MPP7 MPZL2 MPZL3 MS4A1 MSL1 MYB NBEAL1 NBL1 NCALD NCAM1 NDN NELL2 NEMP2 NET1 NFKB1 NFKBIZ NIBAN1 NKAPD1 NKG7 NOG NOP58 NR1D1 NR1I2 NRP2 ODAD4 OPTN ORM2 ORMDL3 OSBPL10 OXNAD1 P2RY14 PACSIN1 PAK1 PARP1 PAX5 PCED1B PDE10A PEG10 PFKFB3 PGAP3 PGS1 PHLDB1 PI3 PIH1D2 PIM3 PLAUR PLLP PMEPA1 PNMT PNOC POGLUT1 POPDC2 POU2AF1 POU2AF2 POU2AF3 PPA2 PPP1R1B PPP2R1B PRAG1 PRDM1 PRF1 PRICKLE1 PRKCA PRLR PRR18 PSMD3 PTPN22 PTPRK RAMACL RAPGEFL1 RAPH1 RBL2 RDX REPS2 RGMB RGS9 RNASET2 RNF145 RPL22 RPS6KA2 RRP12 S100B SATB1 SBNO2 SDHD SEL1L3 SFT2D1 SGK1 SHANK1 SIK2 SKP2 SLAMF1 SLC16A10 SLC16A5 SLC1A3 SLC22A15 SLC39A8 SLC66A2 SLC9B1 SLC9B2 SMAD5 SMARCE1 SMOC2 SORCS3 SOX8 SPEF2 SPINK2 SPMAP1 SPRY1 SQSTM1 SSPN SSTR3 ST3GAL4 ST3GAL6 ST8SIA1 STAC2 STAP1 STARD3 STAT1 STAT4 STRBP TAMALIN TBC1D4 TCAP TCEA3 TCF4 TCL1A TCL1B TECPR2 TEX12 TEX55 TGFBR3 TIMM8B TIMMDC1 TLR5 TLR6 TMCC1 TMEM163 TMEM185B TMEM200A TMEM204 TMEM25 TMEM268 TMEM39A TNFRSF13B TNFRSF25 TNFRSF4 TNFSF13B TNFSF15 TNFSF8 TPD52 TPR TPRG1L TPST1 TRABD2A TRAPPC4 TREH TRIM25 TSHZ2 TSPAN13 TTC39C TTF2 TUNAR UBE2D3 UBE4A UNG UPK1B UPK2 USP2 VAMP5 VANGL1 VPREB3 VPS11 WDR12 WHRN WNT10A XCL2 XRN2 ZC3H12C ZCCHC14 ZCCHC7 ZDHHC19 ZG16B ZNF296 ZNF438 ZNF827 ZPBP2 ZRANB3

Column: mmc5.xlsx-Suppl_Table_11-Unnamed_10
Caption: Multimedia component 5
Genes (469): ABCB4 ABI2 ABLIM1 ACMSD ADAM23 ADAMTS1 ADM AFDN AGXT2 AIM2 AK5 AKR1C3 ALG9 ALOX15 ALPK1 ALPL ALS2CL AMD1 ANKRD55 APOBEC3H ARAP3 ARCN1 ARHGAP20 ARHGAP31 ARK2C ARMH1 ATF6 ATP5MG ATP6V1G1 B4GALT4 B4GALT6 BACH2 BAG3 BANK1 BCL11A BCL2L15 BCL3 BCL9L BDH2 BIRC3 BLK BLNK BRIX1 BTLA C11orf52 C12orf75 C2CD2L C4orf54 CACNB1 CAMKK2 CAPN12 CAPSL CARF CASC3 CASP4 CASP5 CASQ2 CBL CCDC50 CCNJL CCNT2 CCR6 CCR7 CD22 CD28 CD300LF CD38 CD4 CD40 CD58 CD72 CD74 CD79A CD79B CD80 CD83 CDC14A CDCA7L CDK12 CDR2 CENATAC CENPE CEP41 CEP43 CFAP68 CFAP91 CFH CHSY1 CISD2 CKAP4 CLEC10A CNTNAP1 COBLL1 COCH COL9A2 COX17 CR2 CRACDL CREB5 CRYAB CSF3 CSRNP1 CST7 CTLA4 CTSE CXCR5 CXXC5 CYB561 CYB5A CYP1B1 CYP20A1 CYP27A1 DACT1 DACT2 DAPP1 DDIT4L DDX6 DGKK DHRS13 DIP2B DIPK1B DIXDC1 DNAH17 DNAJB14 DNAJC21 DNPH1 DPAGT1 DPYSL4 DTHD1 EAF2 EBF1 EDAR EEIG1 EIF1 ELOVL4 EMCN EML3 EOMES EPHA1 EPHA4 EPHX2 EPOP ERBB2 FAM117B FAM171A1 FAM177B FAM184A FBXL20 FBXO47 FBXW7 FCER2 FCGBP FCRL1 FCRL5 FCRLA FDX1 FDXACB1 FEZ1 FHIT FLOT2 FNDC3A FOXP1 FOXP3 FOXR1 GAB3 GAST GFI1B GGA2 GHRL GLS GNG7 GNLY GPR31 GPR39 GPRASP1 GRB7 GSDMA GSDMB GSK3B GSN GZMA GZMB GZMK H2AX H2AZ1 HCAR3 HCK HIBCH HINFP HOPX HOXB2 HSPB2 HVCN1 HYOU1 ICA1L ICOS IFT46 IGFBP3 IGFBP4 IGSF11 IKZF3 IL12RB2 IL18RAP IL1B IL23A IL2RB IL2RG IL4R IL6ST IL7R INO80D IPCEF1 IRF8 ITK ITM2C ITPKB ITPR1 JCHAIN JUP KCNJ2 KCNN4 KIF25 KIF5C KLHDC8B KLHL14 KLHL3 KLRB1 KLRC1 KMO KMT2A KRT12 KRT222 KRT23 KRT24 KRT25 KRT26 KRT27 KRT28 KRT31 KRT33B KRT34 KRT37 KRT38 KRTAP4-11 KRTAP4-12 KRTAP4-16 KRTAP4-4 KRTAP4-5 KRTAP4-6 KRTAP4-7 KRTAP4-8 KRTAP4-9 LACTB LAMC1 LAMP5 LARGE1 LAYN LDLRAP1 LEF1 LIMK2 LMBRD2 LMO7 LONRF1 LRRC3C LRRN3 MAB21L3 MALT1 MANBA ME1 MED1 MED24 MEF2C MEOX1 MIEN1 MLC1 MMP28 MOB3B MOXD1 MPC1 MPP7 MPZL2 MPZL3 MS4A1 MSL1 MYB NBEAL1 NBL1 NCALD NCAM1 NDN NELL2 NEMP2 NET1 NFKB1 NFKBIZ NIBAN1 NKAPD1 NKG7 NOG NOP58 NR1D1 NR1I2 NRP2 ODAD4 OPTN ORM2 ORMDL3 OSBPL10 OXNAD1 P2RY14 PACSIN1 PAK1 PARP1 PAX5 PCED1B PDE10A PEG10 PFKFB3 PGAP3 PGS1 PHLDB1 PI3 PIH1D2 PIM3 PLAUR PLLP PMEPA1 PNMT PNOC POGLUT1 POPDC2 POU2AF1 POU2AF2 POU2AF3 PPA2 PPP1R1B PPP2R1B PRAG1 PRDM1 PRF1 PRICKLE1 PRKCA PRLR PRR18 PSMD3 PTPN22 PTPRK RAMACL RAPGEFL1 RAPH1 RBL2 RDX REPS2 RGMB RGS9 RNASET2 RNF145 RPL22 RPS6KA2 RRP12 S100B SATB1 SBNO2 SDHD SEL1L3 SFT2D1 SGK1 SHANK1 SIK2 SKP2 SLAMF1 SLC16A10 SLC16A5 SLC1A3 SLC22A15 SLC39A8 SLC66A2 SLC9B1 SLC9B2 SMAD5 SMARCE1 SMOC2 SORCS3 SOX8 SPEF2 SPINK2 SPMAP1 SPRY1 SQSTM1 SSPN SSTR3 ST3GAL4 ST3GAL6 ST8SIA1 STAC2 STAP1 STARD3 STAT1 STAT4 STRBP TAMALIN TBC1D4 TCAP TCEA3 TCF4 TCL1A TCL1B TECPR2 TEX12 TEX48 TEX53 TEX55 TGFBR3 TIMM8B TIMMDC1 TLR5 TLR6 TMCC1 TMEM163 TMEM185B TMEM200A TMEM204 TMEM25 TMEM268 TMEM39A TNFRSF13B TNFRSF25 TNFRSF4 TNFSF13B TNFSF15 TNFSF8 TPD52 TPR TPRG1L TPST1 TRABD2A TRAPPC4 TREH TRIM25 TSHZ2 TSPAN13 TTC39C TTF2 TUNAR UBE2D3 UBE4A UNG UPK1B UPK2 USP2 VAMP5 VANGL1 VPREB3 VPS11 WDR12 WHRN WNT10A XCL2 XRN2 ZC3H12C ZCCHC14 ZCCHC7 ZDHHC19 ZG16B ZNF296 ZNF438 ZNF827 ZPBP2 ZRANB3

Column: mmc5.xlsx-Suppl_Table_13-Unnamed_11
Caption: Multimedia component 5
Genes (48): ATAD3C CCDC88B CLEC16A COTL1 DPEP2 DRD4 EGFL8 ERBB2 EXOC3L4 FBXL20 FCRL3 GNG12 GSDMA H2AC13 H4C12 HFE HHIPL1 HLA-B HLA-DMA HLA-DQB1 IFITM3 IGFBP4 KLK4 KRT9 MAST3 MED1 MFSD6 NAB1 NDFIP1 NEMP2 ORMDL3 PAFAH1B2 PGAP3 PGGHG PHETA1 RMI2 RNF26 SH2B3 SOCS1 TCAP TMEM175 TNFAIP2 TNFRSF1A TREH TTLL10 TYK2 UPK2 ZSCAN23

Column: mmc5.xlsx-Suppl_Table_14-Unnamed_3
Caption: Multimedia component 5
Genes (287): ABCF1 ABHD16A ACTN1 ADPRH AGER AIF1 ALDH2 ANP32B APOM ARHGAP27 ARL17A ARL17B ARL2 ATP6V1G2 B3GALT4 BAG6 BAK1 BDH2 BRAP BRD2 BTN3A2 BTNL2 C1orf53 C2 C4A C4B CACNA1S CACNB1 CAPSL CASC3 CBFB CCDC88B CCHCR1 CCNT2 CCR6 CD58 CDK11B CFAP68 CFB CISD2 CLIC1 COA8 COL11A2 CRHR1 CSNK2B CTRL CUTA CYP21A2 DAXX DDAH2 DDR1 DDX39B DDX6 DELE1 DENND1B DPEP3 DXO EGFL8 EHD1 EHMT2 ENKD1 EPSTI1 ERBB2 ESRRA FAAP20 FBXL20 FCRL3 FDX2 FKBPL FLOT1 FMNL1 GABBR1 GABRD GARIN1A GFOD2 GPANK1 GPR25 GSDMA GSDMB GTF2IRD2 H2AC11 H2BC17 H4C11 H4C12 H4C5 HECTD4 HFE HIBCH HLA-B HLA-C HLA-DMA HLA-DMB HLA-DOA HLA-DOB HLA-DPA1 HLA-DPB1 HLA-DQA1 HLA-DQA2 HLA-DQB1 HLA-DQB2 HLA-DRA HLA-DRB1 HLA-DRB5 HLA-G HSD17B8 HSF4 HSPA1B HSPA1L ICAM3 ICAM5 IFITM3 IFT80 IGFBP4 IL12A IL12RB2 INAVA INPP1 IP6K3 IQCJ-SCHIP1 IRF5 ITPR3 KANSL1 KIAA1549 KPNA3 KPNA4 KRT27 LASP1 LASP1NB LCAT LEMD2 LITAF LRRC37A LRRC37A2 LSM2 LST1 LTA LTB LY6G5B LY6G5C LY6G6F MANBA MAPKAPK5 MAPT MED24 METTL2B MFSD6 MGAT3 MICA MICB MIX23 MMEL1 MMP23B MORN1 MPIG6B MSH5 MSL1 MUC21 MUCL3 MYO1B NAB1 NANS NDFIP1 NELFE NEMP2 NEU1 NFATC3 NKAPL NOTCH4 NR1D1 NRN1L NSF NUDT22 OPN1SW ORMDL3 OSGEPL1 P2RY11 PEX10 PFDN6 PGAP3 PGBD1 PGGHG PHETA1 PHF1 PHLDB1 PLAAT3 PLCL2 PLEKHM1 PMS1 PNMT POGLUT1 POLR1H POU2AF1 POU5F1 PPM1L PPP1R11 PPP1R14B PPP1R18 PPP1R1B PRRC2A PRRT1 PRSS16 PRXL2B PSG1 PSKH1 PSMB8 PSMB9 PSORS1C1 PSORS1C2 RAPGEFL1 RGL2 RIN3 RING1 RMI2 RNF26 RNF5 RPP21 RPS18 RPS25 RPS6KA4 RSL1D1 SCHIP1 SERBP1 SFTA2 SKIC2 SLC12A4 SLC17A7 SLC39A8 SLC44A4 SLC9B1 SMARCE1 SMC4 SND1 SNN SNX15 SPPL2C SPRY4 STARD3 STAT4 SYNGR1 TAP1 TAP2 TAPBP TCF19 TEX12 TIMM8B TMED1 TMEM116 TMEM163 TMEM80 TMPRSS13 TNF TNFRSF14 TNFSF11 TNXB TREH TRIM10 TRIM15 TRIM26 TRIM27 TRIM31 TRIM59 TSKS TSNAXIP1 TSPAN16 TTC34 TVP23A TYK2 UBE2D3 UQCC2 VARS1 VARS2 VPS52 VWA7 WDR46 WHR1 ZBTB22 ZC3HAV1L ZFP36L1 ZKSCAN4 ZNF177 ZNF322 ZNF559 ZNF839 ZPBP2 ZSCAN12 ZSCAN23 ZSCAN9

Column: mmc5.xlsx-Suppl_Table_15-Unnamed_6
Caption: Multimedia component 5
Genes (11): COL11A2 ERAP1 FAM177A1 FCRL1 FCRL3 FCRL4 HLA-DQA2 ICAM1 ICAM5 IL12RB2 MANBA

Column: mmc5.xlsx-Suppl_Table_16-Unnamed_7
Caption: Multimedia component 5
Genes (5): GEM GRN NT5C2 PPP1R3A TGFBR3L

Column: mmc5.xlsx-Suppl_Table_16-Unnamed_11
Caption: Multimedia component 5
Genes (54): AP1M1 BTN3A2 CCDC32 CCR6 CIMAP1B CTSH CWF19L1 DEAF1 DGKQ DHRS11 DOK6 DPEP3 EEF1AKMT3 FAM177A1 FCRL3 GGNBP2 GPR25 GSDMB IDUA IFITM3 IL12RB1 IL12RB2 LCAT LMF2 MAST3 MMEL1 MYO19 NAP1L4 NCF1 NDFIP1 NFX1 NR1H3 NUCKS1 PLCL1 PLD4 PPHLN1 PRXL2B RAB29 RERE RPS26 SEC14L2 SLC12A4 SLC25A11 SLC41A1 SUOX TEF TMEM163 TNFSF15 TSPAN3 TYK2 TYMP UPB1 ZC2HC1A ZNHIT3

Column: mmc5.xlsx-Suppl_Table_17-Unnamed_6
Caption: Multimedia component 5
Genes (71): ANP32B ARHGAP27 ARHGAP31 BAD CAPSL CCDC88B CCR6 CD226 CD28 CD58 CD5L CD80 CLEC16A CTRL DENND1B DNMT3A DPEP2 DUS2 ELMO1 ETS1 EXOC3L4 FCRL1 FCRL2 FCRL3 FCRL4 GPR137 GSDMB IKZF3 IL12A IL12B IL12RB2 IL21R IL7R IRF5 IRF8 ITGB8 KIF21B MANBA MFSD6 MGAT5 NAB1 NDFIP1 NEMP2 NFATC3 NFKB1 ORMDL3 PLA2G15 PLCL2 POGLUT1 POU2AF1 PRXL2B PSMB10 RAD51B RIN3 RMI2 RPS6KA4 SH2B3 SLC7A6 SOCS1 SPEF2 ST8SIA4 STAT4 STH TET2 TMEM39A TNFRSF14 TNFSF15 TRAFD1 TYK2 WDFY4 ZC3HAV1

Column: mmc5.xlsx-Suppl_Table_17-Unnamed_7
Caption: Multimedia component 5
Genes (72): ANP32B ARHGAP27 ARHGAP31 BAD CAPSL CCDC88B CCR6 CD226 CD28 CD58 CD5L CD80 CLEC16A CTRL DENND1B DNMT3A DPEP2 DUS2 ELMO1 ETS1 EXOC3L4 FCRL1 FCRL2 FCRL3 FCRL4 GPR137 GSDMB IKZF3 IL12A IL12B IL12RB2 IL21R IL7R IRF5 IRF8 ITGB8 KIF21B MANBA MFSD6 MGAT5 NAB1 NDFIP1 NEMP2 NFATC3 NFKB1 ORMDL3 PLA2G15 PLCL2 POGLUT1 POU2AF1 PRXL2B PSMB10 RAD51B RIN3 RMI2 RPS6KA4 SH2B3 SLC7A6 SOCS1 SPEF2 SPIB ST8SIA4 STAT4 STH TET2 TMEM39A TNFRSF14 TNFSF15 TRAFD1 TYK2 WDFY4 ZC3HAV1

Column: mmc5.xlsx-Suppl_Table_18-Unnamed_2
Caption: Multimedia component 5
Genes (57): CCDC88B CCR6 CD226 CD28 CD58 CD80 CLEC16A CXCR5 DENND1B DNMT3A DPEP3 ELMO1 ETS1 FAM177A1 FCRL3 ID2 IKZF3 IL12A IL12B IL12RB1 IL12RB2 IL21R IL7R INAVA IRF5 IRF7 IRF8 ITGB8 MAPT NAB1 NDFIP1 NEMP2 NFKB1 PLCL2 POU2AF1 PRDM1 RAD51B RARB RIN3 SH2B3 SOCS1 SPIB ST8SIA4 STAT4 SYNGR1 TET2 TMEM163 TNFAIP2 TNFAIP3 TNFRSF14 TNFRSF1A TNFSF11 TNFSF15 TRIM14 TYK2 WDFY4 ZC3HAV1
